Paper: PMC6480786
Source: Rummagene, which extracts columns of genes from supplementary tables. Genes are given as human symbols even where the study used another organism, and not in the table's order.

Column: 12967_2019_1880_MOESM1_ESM.xlsx-Sheet1-Additional_file_1_List_of_32_circadian_clock_genes
Caption: from the Kyoto Encyclopaedia of Genes and Genomes (KEGG) database listed in Additional file **1**  Additional file 1. List of 32 circadian clock genes
Genes (32): BHLHE40, BHLHE41, BMAL1, BMAL2, BTRC, CLOCK, CREB1, CRY1, CRY2, CSNK1D, CSNK1E, CUL1, FBXL3, FBXW11, NPAS2, NR1D1, NR1D2, PER1, PER2, PER3, PRKAA1, PRKAA2, PRKAB1, PRKAB2, PRKAG1, PRKAG2, PRKAG3, RBX1, RORA, RORB, RORC, SKP1
